Paper: PMC13585864
Gene lists read by software from the paper's tables and supplementary files (Rummagene). Names were converted to human gene symbols, whatever the organism studied; row order is not kept.

Column: 12031_2026_2598_MOESM4_ESM.xlsx-S05-Gene
Genes (192): MPO IGF1R ITPR1 CTSD CLN6 SLC1A2 MAPT TCF4 SMPD1 KIF5A SPR LMNB1 PDGFRB INS FLNA PRNP GRN LAMP2 MTHFR VEGFA DHCR7 AARS1 SMC1A HRAS NEFH MAP1B FTL CHD2 TGFB1 NEFL NFE2L2 AKT1 USH1C EP300 SNCA CXCL8 FOXP2 PSEN1 FGFR2 HTR1A DDC ALDH5A1 SPG7 ACHE ACTB SDHA YAP1 RAB39B NALCN TNF CACNA1G PCNA INSR SMARCA2 GAMT CLN8 CXCR4 APOE CTSF SCO2 TNFRSF1A LMNA APP ATRX FGFR1 MMACHC L1CAM SORL1 SYNE1 DNMT3A IDS MAPK1 JAK2 SLC1A3 HSPB1 FA2H DNMT1 BRCA1 SLC2A1 GCDH TUBA4A ALDH18A1 CP ABCA1 IKBKG RUNX1 MAOA FUS IL1B LRP1 MME OTOF COL4A4 CFTR ALB OPTN ALG13 PIK3CA KDM5C SPTAN1 TSC2 SIRT1 CRYAB SERPINA1 DMD PPP2R2B PLAU SQSTM1 BRCA2 NPC1 MTR RPS6KA3 PDGFB CACNA1A CCL2 TTR VLDLR BDNF MARS2 ATP7B PARK7 TUBA1A STAT3 IDH1 CLU IGF2 CRP SMARCA4 CFH GLA LARS2 STAT1 MAP2K1 HSPD1 IGF1 TP53 NF1 BCHE CTNNB1 IFNG BACE1 ESR1 PPARGC1A NGF SLC6A1 COL4A2 MYH9 FBN1 TBX1 SCN8A LIMK1 CREBBP MTOR PNPLA6 AIFM1 PGK1 IL6 GBE1 SOD1 BRAF GNB5 EHMT1 VPS13B TARDBP THAP1 KRAS PTEN PPARG SYP SYNJ1 HTRA1 SOS1 RRM2B HTT PON1 TMEM106B NPC2 PRKDC ERCC6 ATP7A PGM3 GSK3B FGFR3 DNAJC5 PRPS1 UCHL1 APOA1 COL4A1 CHCHD10 DNM2 BBS2 ATM

Column: 12031_2026_2598_MOESM4_ESM.xlsx-S06-Gene; 12031_2026_2598_MOESM4_ESM.xlsx-S13-Gene; 12031_2026_2598_MOESM4_ESM.xlsx-S17-Item
Genes (16): DLD DBT DLST GCSH GLS LIAS PDHB MTF1 ATP7A LIPT1 CDKN2A DLAT SLC31A1 ATP7B PDHA1 FDX1

Column: 12031_2026_2598_MOESM4_ESM.xlsx-S09-Gene
Genes (520): WNT5A THBD PIK3CD ADCY6 BAX CDKN1B FZD8 IFNAR1 MAP2K1 PSMB7 CDC25B ATP6V1B2 SELE RHEB CTSS IKBKB CALML4 ERN1 INS YWHAQ EIF2AK3 ATM HSP90AA1 EGFR SLC11A2 NGFR INSR COL6A2 CDK4 TGFBR1 JAK1 ITGA7 MALT1 RAF1 LAMB2 FLCN IKBKG FGF2 MYC KIF5A IL1RAP CALM1 VEGFC FGFR3 APC FGF1 MAPKAPK5 PTPN13 ITGB1 BIRC5 CD14 LMNA CSF3 PLAU THBS1 ANGPT1 SLC2A1 SLC3A2 CRKL TAOK2 COL4A3 TGFB3 RB1CC1 PDGFRB CDKN2A PGK1 AKT1S1 PTK2 MAPKAPK3 CAMK2A FZD4 COL6A1 GADD45A CALM3 TF MDM2 PIK3AP1 ATF2 RPS6KB1 RTN4 ITGA4 PSMD2 FZD7 IL7 JUN ATP5F1C ATP2A3 CDK6 BCL2A1 EIF2S1 RAPGEF2 CASP3 TNXB PRKAA2 STMN1 MMP2 TNFSF14 NF1 STAT1 IRS1 TSC2 ULK1 ITGAV PDGFA LAMB3 TNFRSF10B ATP6V1A NOS2 MAPK12 JAK3 MAP3K13 UQCRC2 PSMD7 FOXO4 PPM1D CHEK1 IL1B CREB5 TICAM1 ERBB3 ADRM1 DDIT3 PTGS2 ITGB6 MDM4 PIK3R5 TGFA GADD45G FRAT1 F2R SYK TRAF1 SESN3 HMOX1 CARD10 CTSF MMP3 CTSL VCAM1 PRKCB SRF LAMC2 PRLR MAPK3 SLC39A13 LPAR6 PSMD14 SESN2 GAPDH PPP2R2B FOS CXCL2 LAMC1 LAMB1 RAC1 PPP2R1A FGFR1 ADCY3 MAPK9 PPP3CA TUBB6 PSMC4 FADD IFNAR2 TNFAIP3 IRS2 MAP2K2 MAP3K11 RXRA PPP1R13L CCND2 XBP1 TELO2 TUBA1A COL4A2 CEBPB PFKP GYS1 APOE PRKAB2 CASP8 PSMB2 PSMD11 GNB5 ICAM1 WNT11 CAPN1 MAPK8 LPIN1 TGFB2 ATR DUSP2 PRKCG ATF4 RAC2 IGFBP3 EIF4E IFNGR1 UQCRB CAMK2B ARRB2 YWHAB BCL2L1 GNA12 ERBB2 NFKB2 IGF2 HRAS KIF5C GSK3B CRK NGF CSNK1E ALDOA BRAF MAP3K8 FGF5 SFN IL15 SMAD4 DUSP4 IL1R1 G6PC3 MAP3K3 FGFR2 CASP9 PSMC1 COX4I1 BACE1 RAP1B RPS6KA6 STAT3 LYN CCNB1 MAX ITGA3 LMNB1 MYB ITPR3 RPTOR WIPI1 CCND3 CTSH BBC3 SIRT1 NOL3 VHL PPP3R2 PLA2G4A MAPK1 CHEK2 ARRB1 APP LIF PPP2R3C MAP2K5 AIFM1 TP73 PIK3CB TNFRSF10A TRAF6 AKT2 EIF4B RIGI LAMC3 NRAS PAK1 YWHAH F3 NR4A1 STK4 HSPA1L TRIM25 APAF1 COL3A1 SDHA CREB1 PIK3R1 CDC37 COX5A IFNG TGFBR2 FBXO32 AXIN2 EHMT1 BID CACNA1A MRAS MAP3K4 ANGPT2 PIK3R3 DUSP1 BTK EPAS1 TUBB2B CTSD ITGA2 HIF1A DDIT4 BAD COL1A1 MMP14 ITGA5 RELB IL6R PPARG PPP2CA CTSC TIRAP PDGFB HSPA8 WNT16 LPIN3 CSNK2A2 PIDD1 ITPR2 EP300 CCND1 SOS2 TUBA4A PGF IL7R SKP2 JAK2 CDK1 VTN ACTG1 EGR1 PRL FNIP1 GNB4 DUSP16 PSMB3 MME RBX1 RASA2 MECOM SEPTIN4 LDHA FN1 XIAP EGLN1 SOD2 CXCL8 CCNG1 HSPB1 LRP1 PCK2 SERPINE1 RIPK1 PIK3CA IL1A MAP2K7 NOS1 HSP90B1 CCNB2 PLK1 ITGA11 CSF1 RPS6KA4 ITGB4 TNFRSF11A DDB2 YWHAZ KITLG NFKB1 IFNGR2 PKN3 COL1A2 PERP PRKCA CYCS MAPT MCL1 RELA SERPINB5 CACNA1S TNFSF10 SPTAN1 CACNA1G ATP6V1H EPOR CDC42 FLNA SPP1 RPS6KA3 ACTB PMAIP1 IGF1 PSMD1 TAOK1 MTOR AGT CACNA2D2 CTNNB1 WNT7B CACNA1B CACNA2D3 NFKBIA COL4A4 PARP2 TAB2 CDKN1A TGFB1 NFATC1 RRM2 CDKN2B FZD1 CALM2 TUBA1C VEGFA CRTC2 ITPR1 LRP5 PPP3R1 FGF17 MAP3K1 PLCG2 CTSB AKT3 CCNE1 PLCG1 FOXO1 HSPA6 GORAB CDK2 GNG2 UBE2I IL6 BDNF TUBB4B HSP90AB1 TIMP1 GABARAPL1 CYLD BRCA1 CFLAR GHR TRADD SOS1 SGK1 ENO1 CDK5R1 TUBB EGF MAP2K4 BIRC3 LMNB2 APPL1 ITGA2B PLK2 TLR2 LAMA3 DUSP6 RRAS RASA1 TNFRSF1A UQCRH TP53 CLIP1 TRAF2 RRM2B YWHAE KRAS MET TNC CASP7 PTEN SNCA IL2 CCL20 HSPA1B PRKAA1 ADAM17 MAP4K4 PARP1 SMAD3 RPS6KA1 FOXO3 AKT1 LAMA1 YWHAG FGFR4 WNT7A IL3RA TRAF5 LAMA5 DKK1 COL4A1 IGF1R TRAF3 CAT AXIN1 MAPK7 KIT CXCL1 EIF4EBP1 HSPA1A CCL5 SMAD2 WNT10B TNF STEAP3 PPARGC1A MAP3K5 DVL2 CCL2 CXCL5 ALDOC PDGFRA MAP3K14 BCL2 BCL10 GNB3 PDPK1 CSNK2A1 TUBB3 IRAK1 CREBBP GABARAP

Column: 12031_2026_2598_MOESM4_ESM.xlsx-S11a-Gene
Genes (13): SLC31A1 PDHB PDHA1 CDKN2A LIAS DLD MTF1 FDX1 DLAT DLST GLS ATP7B DBT

Column: 12031_2026_2598_MOESM4_ESM.xlsx-S11b-Gene
Genes (15): LIAS MTF1 DLAT GCSH ATP7B PDHB DBT PDHA1 DLD ATP7A SLC31A1 GLS DLST FDX1 CDKN2A

Column: 12031_2026_2598_MOESM4_ESM.xlsx-S14-pathway_name
Genes (27): VEGFA PSAP ESAM THY1 MPZ IGF1 F11R VSIR FN1 SEMA3B APP THBS1 CD46 ITGB2 SPP1 PTPRM PTPRC CHDH ERBB2 CDH5 NCAM1 MAG SEMA3F PTN PECAM1 NAMPT CD22

Column: 12031_2026_2598_MOESM4_ESM.xlsx-S15-ligand
Genes (33): NFASC NAMPT LAMA5 NCAM1 LAMB2 SEMA6B EFNA5 LAMA4 APP VSIR LRRC4C NRXN2 LAMA2 NRXN1 PTN TNR NRXN3 NRG3 CDH2 SEMA6D LAMC1 FGF17 PTPRM CNTN1 NRG2 SEMA6A NEGR1 CADM3 CADM1 NRG1 LAMC3 PSAP THBS4

Column: 12031_2026_2598_MOESM4_ESM.xlsx-S15-receptor
Genes (30): NCAM2 CADM3 NRCAM IGSF11 SV2A PLXNA4 FGFR2 INSR NLGN3 GPR37L1 GPR37 NTNG1 CDH2 CADM1 CD47 FGFR3 SDC4 EPHA3 PTPRM PLXNA1 EPHA5 EPHA7 EPHA4 NLGN1 CD74 ALK FGFR1 ERBB4 NCAM1 NEGR1
